Paper: PMC9502028
Source: Rummagene, which extracts columns of genes from supplementary tables. Genes are given as human symbols even where the study used another organism, and not in the table's order.

Column: v1.xml-Table_2-Interferon_stimulating_genes_ISGs
Genes (13): CXCL10 IFI27 IFI44 IFNL1 IFNL3 IRF2 IRF7 IRF9 ISG15 MX1 OAS2 STAT1 STAT2

Column: v1.xml-Table_2-Interferons
Genes (9): CCL5 IFNA1 IFNA2 IFNB1 IFNG IFNL1 IFNL2 IFNL3 TICAM1

Column: v1.xml-Table_2-Interferon_receptors
Genes (6): IFNAR1 IFNAR2 IFNGR1 IFNGR2 IFNLR1 IL10RB

Column: v1.xml-Table_2-Other_related_genes
Genes (14): APOB APOC3 APOE GAPDH GUSB IL10 IL10RA LDLR LEPR MTTP TGFB1 TGFBR1 TGFBR2 TIMP1
